Paper: PMC6533610
Gene lists read by software from the paper's tables and supplementary files (Rummagene). Names were converted to human gene symbols, whatever the organism studied; row order is not kept.

Column: NIHMS1518609-supplement-Sup_Table_7.xlsx-Sheet1-x; NIHMS1518609-supplement-Sup_Table_6.xlsx-Sheet1-Clade
Caption: of 5mC. Only DNMT5 significantly correlated with ALKBH2 when controlling for non-independence of species (**Supplementary Table 7**)
Genes (6): ALKBH6, ALKBH1, ALKBH3, ALKBH8, ALKBH2, ALKBH7
